Paper: PMC12559547
Source: Rummagene, which extracts columns of genes from supplementary tables. Genes are given as human symbols even where the study used another organism, and not in the table's order.

Column: 13568_2025_1975_MOESM2_ESM.xls-Table_S9-Table_S9_Mapping_Genes_of_AIH_Using_SNPs_as_Instrumental_Variables_IVs; 13568_2025_1975_MOESM2_ESM.xls-Table_S9-Unnamed_1; 13568_2025_1975_MOESM2_ESM.xls-Table_S9-Unnamed_3
Genes (15): AIF1, CASZ1, DDR1, DEF8, EEPD1, IER3, LGALS1, LTBP3, MAPK8IP1, OASL, RBMS2, SENP6, SLC16A10, XRCC3, ZNF672

Column: 13568_2025_1975_MOESM2_ESM.xls-Table_S10-Table_S10_Mapping_Genes_of_PBC_Using_SNPs_as_Instrumental_Variables_IVs; 13568_2025_1975_MOESM2_ESM.xls-Table_S10-Unnamed_1; 13568_2025_1975_MOESM2_ESM.xls-Table_S10-Unnamed_3
Genes (10): BTN3A1, CITED4, COL9A2, DHDH, HSPBAP1, NKX3-1, ST3GAL5, TBC1D12, TGFBR2, TSKS

Column: 13568_2025_1975_MOESM2_ESM.xls-Table_S14-Table_S14_Colocalization_Results_for_AIH-Associated_Genes
Genes (5): AIF1, CASZ1, EEPD1, SLC16A10, XRCC3

Column: 13568_2025_1975_MOESM2_ESM.xls-Table_S16-Table_S16_Differential_expression_result_of_AIH_Validation_Set
Genes (68): ABAT, ADRA1A, AIF1, AJUBA, AKR1B1, AMN, ANXA2, CACNA1H, CASZ1, CFHR4, CLDN2, CLEC10A, CNBP, CXCL2, CYP2A6, EBP, EEPD1, EPDR1, ERRFI1, FBXO2, FKBP5, FMO2, FNIP2, GNE, H2AC7, HAO2, HLA-DPB1, HS3ST2, IFNGR2, IGSF23, IL6R, KRT18, KRT8, LOXL4, LPA, LY86, MAT1A, MFSD2A, MME, MOGAT3, MT1H, MYL12A, NGFR, NNMT, PIK3R1, PKHD1, PLIN2, PRRG4, PVR, RAB42, SEMA7A, SERPINA3, SHBG, SLC16A10, SLC38A4, SLC44A3, SLC51A, SQLE, SYT7, TM4SF5, TMEM92, TNFRSF12A, TTC9, VAMP5, WDR72, WNT11, XRCC3, ZMAT3
